Paper: PMC12186599
Source: Rummagene, which extracts columns of genes from supplementary tables. Genes are given as human symbols even where the study used another organism, and not in the table's order.

Column: FSB2-39-e70762-s001.docx-2-Gene
Genes (12): ACTA2, COL1A1, GAPDH, MAPK11, MAPK12, MAPK13, MAPK14, PTGER1, PTGER2, PTGER3, PTGER4, PTGIR
